Paper: PMC10703162 (part 1 of 2)
Source: Rummagene, which extracts columns of genes from supplementary tables. Genes are given as human symbols even where the study used another organism, and not in the table's order.

Column: Table1.XLSX-Semen_Peak_Sham_Peak-Gene_ID
Caption: Click here for additional data file
Genes (310): ABCG4, ABR, ACSBG2, ACSL6, ADAMTS9, ADAMTSL5, AEBP1, AGPAT2, AKR1D1, ALPK3, ANKRD13A, APOD, ARHGAP20, ARHGEF10L, ARRDC1, ARSI, ASAP3, ASB9, ATAD2, ATP13A2, ATP2C2, ATP6V0A4, ATP8B3, B3GALT6, B3GNT2, B3GNT5, BASP1, BCAR1, BCAS1, BET1, BHLHE23, BHLHE40, BMAL2, BMPR1B, BOK, C1orf198, CA12, CALCRL, CALHM2, CAPG, CAPN13, CASKIN2, CCND2, CCR7, CENPN, CEP128, CEP78, CH25H, CHKA, CHP1, CHST4, CIP2A, COG6, COL16A1, COL9A3, CRABP2, CREB5, CRTAM, CSGALNACT2, CTSK, CYGB, CYP26A1, DNM1, DONSON, DUSP16, ECRG4, ELOVL2, EMB, ENDOD1, ENGASE, ENTREP2, EPHB1, EPHB3, ERCC8, ESPN, ESYT3, ETV1, EVA1B, FA2H, FAM110C, FAM43A, FANCI, FAS, FBLN7, FGF13, FGFR3, FKBP15, FMNL1, FREM1, FSTL3, FZD2, GADD45A, GAREM1, GATA3, GDPD2, GLUD1, GNAO1, GRIN3B, GSG1, GZMA, HACD2, HAS2, HDAC10, HDAC7, HDC, HES4, HEXB, HIC2, HINFP, HPDL, HPS3, HSDL1, HYAL2, IFITM5, IGFBP4, IGFBP5, IL33R, IL6, INTS4, IPO5, ISLR, ITM2C, ITPRID2, KANK4, KAZALD1, KCNG1, KCNG2, KCNH1, KCNJ15, KIAA0513, KIF5C, KLHL36, KRTCAP3, LAMP5, LDLRAD1, LECT2, LHX1, LIMS1, LIPG, LIX1L, LRRC31, LRRC34, LRRC75A, LRRN1, LRRN4, LYPD6, LYPD6B, MAGI1, MAML3, MAP3K21, MAPKAPK3, MBTD1, MELTF, MOV10L1, MSH2, MSMP, MTMR9, MTUS1, MVD, MXD4, MYADM, MYO18A, MYOM2, MYRIP, NAV1, NCAN, NCAPG, NECAB2, NECTIN1, NECTIN4, NFKBIA, NIBAN2, NOS1AP, NOTCH1, NR5A2, NRBP2, NRCAM, NTN3, NUAK2, OCLN, ODC1, OLFM1, OLFM3, OSER1, OSGIN1, PAFAH2, PAK4, PAQR5, PARP3, PARVB, PCSK6, PDGFRB, PFKFB3, PHETA1, PHLDB1, PI4K2B, PIK3R1, PIMREG, PIP5K1B, PKP1, PLA2G15, PLAU, PLCG2, PLEKHA6, POGLUT1, PPFIA2, PPP1R3B, PRDM4, PRICKLE2, PRLR, PROCR, PTAR1, PTCH2, PTH1R, PTK7, PTPRZ1, PTTG1IP, QRSL1, RAMP1, RANBP17, RASGRP1, RCAN1, RHOBTB3, RHOF, RNF128, RNF146, RNLS, RPIA, RTEL1, RXRA, SACK1G, SALL3, SAMD3, SCARA3, SCARA5, SDC3, SDK2, SEMA4B, SERINC2, SERPINB5, SFRP1, SGSM2, SH3TC2, SHCBP1, SIGMAR1, SLC12A9, SLC14A2, SLC15A1, SLC17A9, SLC25A29, SLC25A47, SLC2A1, SLC34A2, SLC35F2, SLC49A3, SLC5A11, SLC5A9, SLC67A2, SLC7A5, SLCO1A2, SLCO4A1, SMAD3, SMARCD2, SPIN1, SPOCK3, SRSF6, ST14, ST6GAL2, STARD8, SUCLG1, SUCO, SULT1C3, SUSD3, SYT15, TANC2, TBC1D13, TBC1D16, TBC1D8B, TERB1, TF, THSD1, TIE1, TINAGL1, TLK1, TMEM132D, TMEM161A, TMEM161B, TMEM198, TMEM51, TNFRSF25, TNFRSF6B, TOX, TP53BP1, TRABD, TRAK1, TRIM14, TRIM47, TRIM7, TTC8, TXNRD3, UBASH3B, UBE2R2, UVRAG, VASN, VGLL4, VRK2, WNT4, ZBTB25, ZDHHC4, ZFP36L1

Column: Table1.XLSX-Semen_Late_Sham_Late-Gene_ID
Caption: Click here for additional data file
Genes (415): ABCA2, ABCA5, ABCA7, ABCB9, ABI2, ACAP3, ACBD7, ACSBG1, ACTL6A, ADAM19, ADAMTS10, ADAMTS13, ADAMTS5, ADAMTS9, ADAMTSL2, AGPAT3, AGRN, ALKAL2, AMER2, ANKRD13B, ANO8, APIP, AQP11, ARHGAP32, ARHGEF10L, ARHGEF37, ARID3B, ARK2C, ARL10, ARL16, ASAP3, ASNSD1, ASXL2, ATG9B, ATP10D, ATP8B3, ATXN1, AURKAIP1, B4GALT5, BAIAP2, BAZ1B, BCAR1, BCO2, BHLHE40, C11orf97, C1QTNF2, C6orf132, CAAP1, CACNA2D2, CALCRL, CASD1, CASKIN2, CASTOR1, CBARP, CBFA2T2, CCDC3, CCDC34, CCDC47, CDH23, CDK6, CDKL5, CELSR2, CELSR3, CEMIP, CENPF, CEP70, CERK, CETN3, CFAP36, CHCHD1, CHMP3, CINP, CLCF1, CLTA, CNNM1, CNTF, CNTN4, COA4, COL15A1, COL16A1, COL18A1, COL5A1, COL6A1, COL6A2, COMMD1, COP1, COQ10A, CPAMD8, CRB2, CREB3L1, CREB5, CRY2, CTBP2, CYFIP2, DCLK3, DEPDC7, DFFA, DGKH, DHRS11, DHX34, DMAC2L, DNAAF11, DOT1L, DPY30, DSE, DST, DUSP8, DYNLL1, DYNLRB2, EBAG9, ECI2, EDA2R, EDF1, EEF1D, EFEMP1, EFHD2, EMC2, ENTPD5, EPHB1, EPHB6, ETV4, F2, FAAP24, FAM110D, FAM78A, FAS, FBLN7, FES, FGF2, FIGN, FLNB, FLRT2, FNDC3B, FNIP2, FOXN3, FRMD4A, FRMD6, FSAF1, GAR1, GAS2L2, GCNT1, GDPD2, GFAP, GJC2, GLCE, GLG1, GNAO1, GPATCH2L, GRID2IP, GRIN3B, GRIP2, GRP, GTF2F2, GTF3C5, GTF3C6, HDAC4, HDC, HIC2, HIVEP3, HOXD12, HPSE2, HSP90AA1, HSPA8, HSPE1, IL31RA, IL5, INO80D, IPPK, IQSEC1, KANK4, KCNE1, KCNH1, KCNQ3, KCTD15, KIRREL1, KMT2E, LAPTM4A, LECT2, LHX1, LIX1L, LLGL1, LOXL2, LOXL3, LOXL4, LRATD2, LRP6, LRRC42, LSM3, LSM6, LSM8, LTBP2, LTK, LYRM4, LYSMD2, LYZ, LZTS1, LZTS3, MAPK8IP3, MCOLN3, MDFIC, MEF2D, MEGF10, MICOS10, MIDEAS, MIX23, MLXIP, MND1, MOK, MRM2, MRPL23, MRPL40, MRPL47, MRPS18A, MT-CO2, MTCL2, MTSS2, MYBL1, MYLK2, MYO19, MYO1H, NAE1, NAV1, NBEAL2, NCKAP1L, NCKIPSD, NCOR1, NCOR2, NECTIN3, NENF, NFAT5, NFATC2, NFIC, NGEF, NHS, NID1, NKAP, NKIRAS1, NOTCH1, NPM1, NPTXR, NR4A1, NR4A3, NR6A1, NSD1, NUCKS1, NUP210, OCIAD1, OLFM3, ORAI2, OSBPL7, OSGIN2, OTOP3, OTUD7B, PACRG, PALM, PAQR8, PBX1, PCDHGC5, PDE3B, PDGFRB, PEAR1, PER3, PFDN4, PHETA2, PHLDB1, PHOSPHO1, PIGH, PIK3R6, PKD1, PKD2, PLAAT1, PLEKHA6, PLEKHG3, PLXNA2, PNRC2, POC1A, POLR1D, POLR1F, PPARGC1B, PPCS, PPIG, PPP1CC, PRDM11, PRKAG3, PRKG2, PROX1, PRSS35, PSMG2, PTCH2, PTGS2, PTTG1, RAB29, RASAL2, RASL12, REPS2, RFLNA, RGS10, RGS3, RHBDF2, RHOBTB3, RIDA, ROR2, RPL21, RPL22L1, RPL30, RPL34, RPL39, RPL5, RPS15A, RPS16, RPS24, RPS25, RPS7, RPS8, RSPH1, SACK1C, SACK1G, SAP30, SASH1, SBK1, SDC3, SDR42E1, SEMA4B, SEMA4G, SERINC2, SERTAD2, SETBP1, SFMBT2, SGSM1, SH2B2, SIK2, SIX4, SKA3, SKI, SLC16A6, SLC1A3, SLC34A2, SLC38A1, SLC3A1, SLC41A1, SLC6A6, SLC7A1, SLC7A11, SLC9A4, SLCO4A1, SMARCA5, SMC4, SMCHD1, SNED1, SNRPD1, SORBS2, SORL1, SOX9, SPECC1, SSH2, STAB1, STARD3NL, STK35, STMN1, STX1A, SYNGR1, TBC1D24, TBXT, TCF7, TCP11L1, TEAD1, TECTA, TERF1, TESC, THSD1, THY1, TMA16, TMEM126A, TMEM144, TMEM161A, TMEM181, TMEM184A, TMEM8B, TMPRSS13, TNFRSF25, TNFRSF6B, TNFSF15, TNR, TP53INP2, TRAPPC4, TRIL, TRIM2, TRPM2, TRPS1, TSKU, TSPAN4, TSPAN8, TTC32, TYK2, UBASH3B, UBE2T, UBXN7, ULK1, UNC5B, VDAC1, VGLL4, VSIG1, WIPF1, ZBTB21, ZBTB24, ZBTB34, ZBTB37, ZBTB40, ZBTB41, ZDHHC15, ZFP36L1, ZNF362, ZNF76, ZNF827, ZSWIM7

Column: Table1.XLSX-Virgin_Sham_Early-Gene_ID
Caption: Click here for additional data file
Genes (8): ABCA7, ARG2, FRZB, HJURP, MGP, SPAM1, TYMS, WDHD1

Column: Table1.XLSX-Sham_Early_Sham_Peak-Gene_ID
Caption: Click here for additional data file
Genes (1727): A2M, ABCA7, ABCB6, ABCG2, ABCG4, ABHD3, ABLIM2, ACLY, ACOT8, ACSBG2, ACSF2, ACSL4, ACSL5, ACSL6, ACSM5, ACSS2, ACTC1, ACTG2, ADA2, ADAM19, ADAM33, ADAMTS10, ADAMTS14, ADAMTS15, ADAMTS2, ADAMTS7, ADAMTS9, ADAMTSL1, ADGRB2, ADGRG1, ADIPOQ, ADK, ADORA2A, ADRA2C, AEBP1, AFAP1, AFDN, AGBL1, AGBL2, AGK, AGPS, AGR3, AGRN, AHCTF1, AK1, AKAP12, AKAP14, AKR1D1, ALAS1, ALDH1A3, ALDH1L2, ALMS1, ALOX5, ALPK3, AMT, ANGPT1, ANGPT2, ANGPTL5, ANGPTL7, ANKEF1, ANKH, ANKLE1, ANKRD13A, ANKRD34B, ANKRD42, ANKRD50, ANKS1B, ANKS4B, ANLN, ANO2, ANO9, ANTXR1, ANXA6, AOAH, AP1S2, APMAP, APOD, ARC, ARFRP1, ARHGAP19, ARHGAP22, ARHGAP25, ARHGAP8, ARHGDIG, ARHGEF39, ARID5B, ARK2C, ARMH4, ARPC1B, ARSB, ARSG, ARSI, ART4, ASAH1, ASAP3, ASB2, ASB9, ASCL3, ASCL4, ASIC1, ASIC2, ASIC4, ASPM, ASPN, ASTN2, ATMIN, ATP13A2, ATP13A3, ATP1A1, ATP1B1, ATP1B3, ATP2A3, ATP2C2, ATP6AP1, ATP6AP2, ATP6V0A2, ATP6V0A4, ATP6V0B, ATP6V0C, ATP6V1C2, ATP6V1E1, ATP6V1G1, ATP6V1H, ATP8A1, AUH, AURKA, B3GALNT1, B3GAT1, B3GAT2, B3GNT2, B3GNT4, B3GNT9, B4GALNT4, BARD1, BARX2, BBOF1, BCAR1, BCAS1, BCL11A, BCL2A1, BCL2L14, BCL9, BCO1, BCO2, BEND3, BET1, BFSP1, BHLHA15, BHLHE40, BIK, BMAL2, BMPER, BMPR2, BOK, BPNT2, BRINP3, BRSK2, BTBD19, BTG1, BTG4, BUB1, C17orf67, C1QA, C1QB, C1QC, C1QTNF2, C1QTNF5, C1QTNF6, C1S, C22orf23, C2CD4C, C3, C5, CA2, CA7, CACHD1, CACNA1B, CACNA1E, CACNA1G, CACNA1H, CACNA1I, CACNA2D2, CACNG5, CALCR, CALCRL, CALHM6, CALR, CANX, CAPG, CAPN13, CAPN9, CAPZA1, CARD10, CARHSP1, CASKIN2, CASTOR1, CAV1, CBLN1, CBX7, CCDC112, CCDC125, CCDC148, CCDC157, CCDC181, CCDC3, CCDC33, CCDC40, CCDC47, CCDC60, CCDC80, CCDC89, CCDC92, CCK, CCKBR, CCL21, CCN4, CCNA1, CCNB2, CCNB3, CCND2, CCNE2, CCNJ, CCNO, CCPG1, CD164, CD34, CD40, CD44, CD47, CD74, CD82, CDC14B, CDC20, CDC20B, CDC42EP4, CDC45, CDCA2, CDH11, CDH17, CDH18, CDH6, CDK1, CDK2AP1, CDK3, CDK5RAP2, CDK6, CDKL5, CDKN1B, CDKN3, CDO1, CDT1, CELSR1, CELSR2, CENPE, CENPF, CENPI, CENPL, CENPO, CENPW, CEP20, CEP55, CEP57L1, CERCAM, CFAP161, CFAP20DC, CFAP251, CFAP300, CFAP45, CFAP57, CFAP73, CFAP74, CFC1, CFH, CFTR, CGA, CHAD, CHADL, CHEK1, CHL1, CHP1, CHRD, CHRNA1, CHRNB2, CHST3, CHTF8, CIB2, CIP2A, CKAP2, CKS1B, CLCF1, CLCN2, CLCN3, CLCN4, CLDN16, CLDN5, CLEC3B, CLIP4, CLMP, CLN5, CMC2, CMKLR1, CMKLR2, CMPK2, CMTM3, CNGA4, CNIH3, CNN2, CNN3, CNNM4, CNTN2, CNTN4, COCH, COG6, COL13A1, COL14A1, COL15A1, COL16A1, COL18A1, COL20A1, COL21A1, COL4A1, COL4A2, COL4A6, COL5A1, COL5A2, COL6A1, COL6A2, COL8A1, COL9A3, COLEC10, COLEC12, COMP, COP1, COQ10B, COQ2, COQ8A, CORIN, COTL1, COXFA4L3, CP, CPE, CPEB3, CPM, CPN1, CPNE2, CPNE7, CPS1, CPT1A, CRABP1, CRABP2, CREB3, CREB3L1, CREB5, CREG1, CRELD2, CREM, CRIP1, CRISPLD1, CRLF1, CRY1, CRYBB2, CRYBG2, CSGALNACT2, CSRNP1, CSRNP3, CTBP1, CTHRC1, CTRC, CTSK, CTXN1, CX3CL1, CXCL14, CYB5R2, CYB5R4, CYP26A1, CYYR1, DAPK2, DBN1, DBNL, DCLK1, DCN, DCPS, DCX, DDHD2, DDR2, DDX11, DDX60, DEPDC1, DEPDC7, DERL3, DEUP1, DGAT2, DGKG, DHDH, DHX35, DHX58, DIAPH3, DIO2, DIPK1A, DIXDC1, DKK2, DLD, DLEC1, DLX6, DMD, DMXL2, DNA2, DNAH12, DNAH3, DNAH7, DNAI2, DNAI3, DNAJB13, DNAJB9, DNAJC10, DNAJC15, DNAJC22, DNAJC3, DNAJC7, DNAL4, DNM1, DNMT3A, DOCK8, DOP1A, DPF3, DPT, DPYSL3, DPYSL5, DRAXIN, DRC1, DRC11, DRC3, DRC5, DRC7, DTHD1, DTL, DUSP1, DUSP16, DUT, DYNC1I1, DYNC2I2, DYNLRB2, DYNLT1, DYNLT4, E2F2, E2F7, E2F8, ECHDC3, ECI2, ECM2, ECRG4, ECT2, EDA, EDA2R, EDEM1, EDEM2, EDIL3, EED, EEFSEC, EFHC1, EFHC2, EFHD2, EFNA2, EGFL6, EGLN3, EHHADH, EIF1B, EIF2AK3, EIF4EBP1, EIF5, ELAPOR2, ELF3, ELFN2, ELL2, ELMOD1, ELOVL4, EMB, EMC2, EMC3, EMID1, EMILIN2, EML6, ENGASE, ENKD1, ENO4, ENPP2, ENTPD2, ENTPD5, ENTPD7, ENTREP1, ENTREP2, EPB42, EPDR1, EPHA4, EPHA5, EPHA8, EPHB1, EPHB3, EPHB6, EPHX1, EPSTI1, ERCC5, ERI2, ERICH6, ERLEC1, ERMP1, ERN1, ERO1B, ESCO2, ESPL1, ESPN, ESYT3, ETFRF1, ETS2, ETV1, ETV4, ETV7, EVA1B, EXD1, EXO1, EXOC3L4, F10, F13A1, F3, F8, FA2H, FABP3, FAM107A, FAM110B, FAM110C, FAM124A, FAM124B, FAM13A, FAM162A, FAM168A, FAM171B, FAM184B, FAM20A, FAM219B, FAM221A, FAM234A, FAM234B, FAM237A, FAM81A, FAM81B, FAM8A1, FANCA, FANCD2, FANCL, FAS, FAT4, FBLIM1, FBLN1, FBLN2, FBLN5, FBLN7, FBN1, FBN2, FBN3, FBXO16, FBXO43, FES, FEZ1, FGF10, FGF13, FGF2, FGGY, FICD, FKBP10, FKBP15, FKBP1B, FKBP9, FLRT3, FMOD, FN1, FNDC1, FNDC3B, FNDC5, FNIP1, FNTA, FOXF2, FOXM1, FOXN4, FREM1, FRMD3, FRMD4A, FRMD6, FRMD7, FRMPD1, FRMPD4, FSTL1, FZD2, FZD3, G6PC2, GABPB2, GABRA4, GABRP, GADD45G, GALC, GALNT14, GALNT16, GALNT17, GALNT6, GALR2, GAREM1, GART, GAS2, GAS2L2, GAS2L3, GASK1B, GATA2, GATA3, GATA5, GBGT1, GCG, GCGR, GCH1, GCK, GDE1, GDPD5, GFAP, GGACT, GGT1, GINS1, GINS2, GJA5, GJC1, GJC2, GLDN, GLIPR2, GLOD5, GLT1D1, GLT8D2, GLTP, GLUD1, GLYCTK, GMCL1, GNAO1, GNAQ, GNB1L, GNG2, GNPAT, GNPNAT1, GNS, GOLT1B, GPAT2, GPAT3, GPM6B, GPR135, GPR146, GPR157, GPR161, GPR162, GPR17, GPR176, GPR27, GPRC6A, GPSM2, GRAMD1C, GRB10, GREB1, GRID2IP, GRIK1, GRIN1, GRIN2B, GRIN3B, GRP, GSG1, GSTK1, GTSE1, GUCD1, GUCY2C, GUSB, HACD2, HACL1, HAPLN3, HAS2, HASPIN, HAUS1, HCK, HDGFL3, HEATR5A, HEBP1, HERPUD1, HES4, HEXB, HEY2, HHIP, HIC2, HIGD1A, HINFP, HMCN1, HMGCL, HMGCS2, HMMR, HNF4A, HNRNPA0, HOMER2, HOOK1, HPDL, HPGD, HPS3, HPSE, HS3ST1, HSD17B4, HSDL1, HSF4, HSP90AB1, HSP90B1, HSPA13, HSPA5, HSPG2, HTR1B, HTR1D, HTRA1, HTRA3, HYAL2, HYCC2, HYDIN, HYLS1, HYOU1, ICOS, IFI30, IFITM5, IFRD1, IFT22, IGDCC3, IGF1, IGF2R, IGFBP4, IGFBP5, IGSF11, IGSF3, IL13RA2, IL17RD, IL1RAP, IL1RAPL2, IL22RA1, IL6, INCENP, INPP5K, INSIG2, INSRR, INTS4, IPO5, IQCH, IRF1, IRF7, IRF8, ISLR, ISLR2, ISM1, ISYNA1, ITGA11, ITGA4, ITGA9, ITIH2, ITIH5, ITM2A, ITM2C, ITPK1, ITPRID1, JAKMIP3, JCHAIN, KANK1, KANK3, KANK4, KAZALD1, KAZN, KCNA5, KCNAB1, KCNE3, KCNH1, KCNH4, KCNIP1, KCNJ2, KCNK13, KCNMA1, KCNRG, KCNT1, KCNU1, KCNV1, KCTD14, KCTD17, KCTD19, KDELR3, KDM1B, KDM7A, KDSR, KERA, KIAA0513, KIAA1755, KIF11, KIF14, KIF15, KIF18A, KIF18B, KIF20A, KIF23, KIF26A, KIF26B, KIF2C, KIF3A, KIF4A, KIF5C, KIFC3, KIRREL1, KIT, KITLG, KLF9, KLHL36, KMO, KNL1, KNSTRN, KNTC1, KPNA2, KREMEN1, KRTCAP3, KY, L3MBTL1, LAMA1, LAMA4, LAMC1, LAMC2, LAMP5, LARP1, LCA5L, LCAT, LDLRAD1, LEKR1, LGALS1, LGALS3, LGI2, LGI3, LGR6, LHCGR, LHFPL6, LIF, LIMA1, LINGO1, LIX1L, LMAN1, LMBRD2, LMCD1, LMNB1, LMO2, LMO7, LMTK2, LNPEP, LNX1, LOXL1, LOXL2, LOXL3, LOXL4, LPAR3, LRPAP1, LRR1, LRRC10B, LRRC18, LRRC31, LRRC4, LRRC43, LRRC46, LRRC57, LRRC7, LRRC72, LRRC73, LRRC75A, LRRC8D, LRRD1, LRRN4, LSM10, LSP1, LTB4R, LTBP2, LUM, LURAP1, LUZP2, LY86, M1AP, MAB21L2, MACIR, MACROH2A2, MAGI1, MAK16, MAN1A1, MAN1B1, MAN1C1, MAN2B2, MANF, MANSC1, MAP1B, MAP2K6, MARCO, MASP1, MATK, MATN2, MATN4, MBTD1, MCAM, MCM10, MCM2, MCM3, MCM5, MCM6, MCM8, MDGA1, MDH2, MDK, MECOM, MEGF6, MELTF, MEOX1, METRN, METTL23, MEX3A, MEX3D, MFAP2, MFSD6, MIA2, MIA3, MID1, MID1IP1, MIOX, MIPOL1, MLANA, MLEC, MLLT11, MMP15, MND1, MOB3C, MORN2, MORN3, MPP2, MRPL28, MRPS18B, MRPS22, MS4A12, MSMP, MST1, MT4, MTBP, MTCL2, MTFR2, MTIF2, MTMR10, MTMR7, MTMR9, MTOR, MTSS2, MTUS1, MXD4, MXRA5, MYADM, MYBL1, MYCN, MYL10, MYL4, MYLK2, MYO18A, MYO19, MYO7B, MYOC, MYOM3, MYRIP, NAA80, NACAD, NALCN, NAPEPLD, NAV1, NAV3, NAXD, NBN, NCAM1, NCAPG2, NCAPH, NCKAP1L, NCOA1, NDC80, NDUFA5, NDUFAF3, NDUFV2, NECAB2, NEDD4L, NEIL3, NEK2, NEK8, NEU3, NEURL1, NEURL1B, NFATC1, NFIC, NFKBIA, NGFR, NHERF1, NHERF2, NHSL2, NID1, NID2, NIPA1, NIPAL4, NLRX1, NME5, NMRAL1, NMRK2, NOL4L, NOS1, NOS1AP, NOTCH1, NOX3, NPC1, NPTX1, NPTX2, NQO1, NR2E1, NR5A2, NRBP2, NRCAM, NRGN, NRIP3, NRK, NRSN1, NSUN7, NT5DC4, NTM, NTN1, NTN3, NTN4, NTRK3, NTSR1, NUAK2, NUCB2, NUDT14, NUF2, NUGGC, NUP210L, NUS1, NUSAP1, NWD2, NYX, OBSL1, ODAD2, ODC1, ODF2, ODF2L, OLFM1, OLFM3, OLFML2B, OLFML3, OPCML, OPHN1, OSBPL2, OSBPL3, OSER1, OTOP2, OTUD7A, OVCH2, OXSR1, P2RX2, P2RX4, P2RX5, P2RX6, P2RY10, P2RY6, P3H3, P3H4, P4HA3, P4HB, PACRG, PAFAH2, PAIP2, PAK4, PALD1, PALM, PAPPA, PAQR5, PAQR7, PAQR8, PARD6A, PARP15, PARP3, PARPBP, PASK, PATL2, PBK, PCDH18, PCDHAC2, PCLO, PCSK2, PCSK4, PCSK5, PCSK6, PDE11A, PDE3B, PDE5A, PDGFRB, PDIA3, PDIA4, PDIA5, PDK4, PDLIM1, PDXK, PEA15, PEAR1, PER2, PFKFB3, PFN4, PGRMC1, PHETA1, PHETA2, PHGDH, PHLDB1, PHYHD1, PI15, PI16, PI4K2B, PIANP, PIAS1, PIF1, PIGK, PIGR, PIK3AP1, PIK3C2G, PIK3CG, PIK3R1, PIM3, PIP5K1B, PIPOX, PITPNM1, PITPNM2, PKIB, PKP1, PLA2G15, PLA2R1, PLAC8, PLAC8L1, PLAT, PLAU, PLB1, PLCD1, PLCD3, PLCG2, PLCH1, PLCH2, PLCL2, PLD1, PLEKHA6, PLEKHB1, PLK1, PLK4, PLOD1, PLPP5, PLPPR3, PLPPR4, PLS1, PLSCR1, PLXDC1, PLXNA2, PLXNA4, PLXND1, PM20D2, PNPLA2, POGLUT1, POLQ, POU2F3, PP2D1, PPARGC1A, PPCDC, PPFIA2, PPFIBP2, PPIL6, PPM1A, PPM1L, PPP1R42, PPP2R2C, PPP2R3C, PRDM4, PRDX1, PRDX4, PRICKLE2, PRKAB1, PRKCB, PRKCE, PRKG2, PRLH, PRLR, PRNP, PROCR, PROM2, PRR11, PRRX2, PRSS12, PRSS35, PSAP, PSIP1, PSMA6, PSMD7, PTGER2, PTGFRN, PTN, PTPN21, PTPRD, PTPRS, PTPRU, PTTG1, PTTG1IP, PXDN, PXYLP1, PYROXD1, QRSL1, QTMAN, RAB18, RAB20, RAB26, RAB34, RAB5A, RAC2, RACGAP1, RAD51, RAD51D, RADIL, RAG2, RAI1, RALGAPA2, RALGDS, RANBP17, RANGAP1, RAP1A, RAP1GAP2, RAP2B, RAPGEF3, RAPGEF5, RARRES1, RASA3, RASAL1, RASD1, RASGRF1, RASGRP1, RASL11B, RASSF8, RBKS, RBM33, RBM41, RBM43, RCAN1, RCC2, RCOR1, RDH10, REG4, REM1, RETREG1, RFX2, RFX5, RGS11, RGS19, RGS5, RHBDF2, RHBG, RHNO1, RHOBTB1, RHOF, RHPN1, RIBC2, RIC8B, RIN3, RIPOR1, RNASEL, RNF128, RNF144B, RNF146, RNF182, RNF186, RNF19B, RNF207, RNF208, RNF24, RNLS, ROBO1, ROR1, RPGR, RPIA, RPL3L, RPN2, RRBP1, RRM2, RSAD2, RSPH9, RTCB, RUFY4, RUMY1, RWDD4, S100B, S1PR1, SACK1D, SACS, SALL3, SAMD3, SAMD4A, SARDH, SARM1, SAXO2, SBK1, SBK2, SCARA3, SCARA5, SCARF2, SCCPDH, SCD, SCML2, SCN2B, SCN3A, SCNN1A, SCNN1B, SCNN1G, SCTR, SCUBE2, SDF2L1, SDK2, SEC11C, SEC61A1, SEC61A2, SEC61B, SEC61G, SEL1L, SEL1L3, SELENOT, SEMA3E, SEMA6B, SEPSECS, SEPTIN11, SERINC3, SERPIND1, SERPINF2, SERPING1, SERPINH1, SERPINI1, SERTAD4, SESN1, SETD4, SEZ6L, SFRP2, SGCB, SGCD, SGCG, SGIP1, SGK3, SGO1, SGSM1, SGSM2, SH2D4B, SH3BGRL2, SH3GL3, SH3RF3, SH3TC2, SH3YL1, SHC4, SHCBP1, SHISA2, SHISA4, SHROOM2, SHROOM4, SIGIRR, SIK1, SIL1, SINHCAF, SLC10A4, SLC11A1, SLC12A9, SLC13A5, SLC14A2, SLC15A2, SLC16A2, SLC16A5, SLC17A9, SLC20A1, SLC23A1, SLC25A15, SLC25A22, SLC25A30, SLC25A33, SLC25A37, SLC26A1, SLC26A8, SLC29A3, SLC30A7, SLC31A1, SLC33A1, SLC34A2, SLC35A1, SLC35B1, SLC35D4, SLC35F2, SLC35F3, SLC38A7, SLC39A13, SLC39A8, SLC3A1, SLC4A7, SLC4A8, SLC5A9, SLC67A1, SLC67A2, SLC9A1, SLC9A7, SLCO1A2, SLCO2B1, SLCO3A1, SLCO4C1, SLIT1, SLIT3, SLITRK4, SMAD3, SMC4, SMC6, SMIM14, SMPDL3B, SNAI1, SNAI2, SNAP91, SNCAIP, SNCG, SNRNP48, SNX20, SNX24, SOD3, SOX10, SOX2, SOX30, SOX8, SOX9, SP4, SPACA9, SPAG17, SPAG6, SPARC, SPATA1, SPATA17, SPATA18, SPC25, SPCS3, SPDYA, SPEF1, SPHKAP, SPIN1, SPINT1, SPOCK1, SPOCK3, SPP1, SPRTN, SQSTM1, SRL, SRM, SRP19, SRP54, SRP9, SRPRA, SRPX, SRPX2, SRSF6, SSR3, SST, SSX2IP, ST14, ST3GAL2, ST3GAL4, ST6GAL2, ST7, ST8SIA2, ST8SIA4, STAB1, STARD4, STC2, STIL, STIM2, STING1, STK31, STKLD1, STMN1, STMN3, STOML1, STOML3, STRA6, STRA8, STXBP4, STXBP5, STYXL1, SUCLG1, SUCO, SUGT1, SULT1C3, SURF4, SUSD1, SUSD2, SVOPL, SWI5, SYBU, SYCP1, SYNC, SYNDIG1, SYNJ1, SYNPR, SYT1, SYT11, SYT12, SYT13, SYT15, SYTL5, TAB3, TANGO6, TAP1, TAX1BP1, TBC1D30, TBC1D8B, TBX15, TBXA2R, TBXT, TC2N, TCEA3, TCF24, TCF3, TCF7L1, TDRD7, TECTA, TEF, TEKT4, TERB1, TERF1, TES, TESC, TESK2, TEX14, TEX36, TF, TFAP2A, TFF2, TGFBR1, TGIF1, TGM2, THBS1, THBS2, THOC3, THRA, THY1, TIMCC, TIMMDC1, TIMP2, TK1, TLCD1, TLCD3A, TLK1, TLK2, TLL1, TLL2, TLR5, TLR6, TM6SF1, TMA16, TMBIM4, TMED2, TMEM106B, TMEM117, TMEM119, TMEM132B, TMEM132C, TMEM132D, TMEM140, TMEM144, TMEM150A, TMEM151B, TMEM161A, TMEM161B, TMEM178B, TMEM185A, TMEM198, TMEM214, TMEM247, TMEM263, TMEM35A, TMEM38A, TMEM51, TMEM74, TMEM82, TMEM9B, TMF1, TMOD1, TMPRSS9, TMSB15B, TNFAIP8, TNFRSF25, TNFRSF6B, TNFSF8, TNNC2, TNNI2, TNR, TNS4, TOM1L1, TOP2A, TOR1A, TOR2A, TOR4A, TOX3, TP53BP1, TP53I3, TP63, TP73, TPH2, TPPP, TPRG1L, TPX2, TRABD, TRAF4, TRAIP, TRAK1, TRAPPC3L, TRHDE, TRIM13, TRIM29, TRIM45, TRIM63, TRIM7, TRIP11, TRIQK, TRMT5, TRMT9B, TRPC7, TRPM7, TSGA10, TSNAXIP1, TSPAN19, TSPAN7, TSPAN8, TTC13, TTC8, TTLL10, TTLL5, TTPA, TTR, TTYH2, TUBAL3, TUBB6, TULP1, TUSC3, TVP23B, TWIST2, TXLNB, TXNDC11, TXNRD3, TYMS, TYRP1, UBA5, UBALD2, UBASH3B, UBE2C, UBE2R2, UBE2T, UBE2W, UBXN10, UBXN11, UCHL1, UHRF1, UNC13A, UNG, UPB1, UPK3A, UQCRB, USP14, USP2, USP43, UVRAG, VAMP7, VANGL2, VASN, VAV2, VCF2, VDR, VEGFA, VEPH1, VGLL3, VIM, VOPP1, VPS37A, VRK2, VRTN, VSNL1, VSTM4, VSTM5, WDHD1, WDPCP, WDR31, WDR90, WEE1, WEE2, WFDC1, WHRN, WIF1, WNT11, WNT8A, WWC2, XAF1, XBP1, XDH, XKR7, XRRA1, YEATS4, YPEL1, ZBED1, ZBTB16, ZBTB21, ZBTB25, ZDHHC2, ZDHHC23, ZDHHC4, ZDHHC8, ZEB2, ZFAND2A, ZFHX4, ZFP36L1, ZFYVE26, ZMYND10, ZNF385B, ZNF395, ZNF407, ZNF462, ZNF608, ZNFX1, ZNG1A, ZP1
